Paper: PMC11567832
Gene lists read by software from the paper's tables and supplementary files (Rummagene). Names were converted to human gene symbols, whatever the organism studied; row order is not kept.

Column: ALZ-20-7465-s003.docx-0-Protein
Genes (77): ADA ARTN AXIN1 CCL11 CCL13 CCL19 CCL2 CCL20 CCL23 CCL25 CCL28 CCL3 CCL4 CCL7 CCL8 CD244 CD274 CD40 CD5 CD6 CD8A CDCP1 CSF1 CST5 CX3CL1 CXCL1 CXCL10 CXCL11 CXCL5 CXCL6 CXCL8 CXCL9 DNER FGF19 GDNF HGF IFNG IL10 IL10RA IL10RB IL12B IL13 IL17A IL17C IL18 IL2 IL20RA IL2RB IL33 IL4 IL5 IL6 IL7 KITLG LIF LIFR LTA MMP10 NGF NRTN NTF3 OSM S100A12 SIRT2 SLAMF1 STAMBP SULT1A1 TGFA TNF TNFRSF11B TNFRSF9 TNFSF10 TNFSF11 TNFSF12 TNFSF14 TSLP VEGFA

Column: ALZ-20-7465-s003.docx-1-Protein
Genes (59): ADA AXIN1 CCL11 CCL13 CCL19 CCL2 CCL20 CCL23 CCL25 CCL28 CCL3 CCL4 CCL8 CD244 CD274 CD40 CD5 CD6 CD8A CDCP1 CSF1 CST5 CX3CL1 CXCL1 CXCL10 CXCL11 CXCL5 CXCL6 CXCL8 CXCL9 DNER FGF19 HGF IFNG IL10 IL10RB IL12B IL17C IL18 IL6 IL7 KITLG LIFR LTA MMP10 NTF3 OSM S100A12 SLAMF1 STAMBP TGFA TNF TNFRSF11B TNFRSF9 TNFSF10 TNFSF11 TNFSF12 TNFSF14 VEGFA

Column: ALZ-20-7465-s002.xlsx-Tab1-Unnamed_3; ALZ-20-7465-s002.xlsx-Tab2-Unnamed_3; ALZ-20-7465-s002.xlsx-Tab3-Unnamed_3; ALZ-20-7465-s002.xlsx-Tab4-Unnamed_2
Genes (44): ADA AXIN1 CCL11 CCL19 CCL20 CCL23 CCL25 CCL28 CCL3 CCL4 CD244 CD40 CD5 CD6 CD8A CDCP1 CST5 CX3CL1 CXCL1 CXCL10 CXCL11 CXCL5 CXCL6 CXCL8 CXCL9 DNER HGF IL10 IL18 IL6 IL7 KITLG LTA OSM SLAMF1 STAMBP TNF TNFRSF11B TNFRSF9 TNFSF10 TNFSF11 TNFSF12 TNFSF14 VEGFA
